Paper: PMC11945520
Gene lists read by software from the paper's tables and supplementary files (Rummagene). Names were converted to human gene symbols, whatever the organism studied; row order is not kept.

Column: toxics-13-00162.nxml-Table_1-Genes
Genes (6): BDNF, CREB1, DLG4, GAPDH, SYN1, SYP
